Source: Rummagene, which extracts columns of genes from supplementary tables. Genes are given as human symbols even where the study used another organism, and not in the table's order.

Genes (2300): ABAT, ABCA1, ABCA2, ABCA7, ABCC4, ABCD1, ABCD2, ABHD2, ABHD3, ABHD5, ABL1, ABRAXAS1, ABRAXAS2, ABTB3, ACD, ACE2, ACIN1, ACMSD, ACOT12, ACOT13, ACOT4, ACOT7, ACP3, ACSBG1, ACSF3, ACSL4, ACSL6, ACSM4, ACSM6, ACTN3, ACTR2, ACVR1, ACVR2B, ADA2, ADAD1, ADAMTS16, ADAMTS9, ADAR, ADARB1, ADCY1, ADCY2, ADCY6, ADCY8, ADCY9, ADCYAP1, ADD1, ADGRG3, ADGRG6, ADGRL3, ADH1A, ADH7, ADIPOQ, ADORA1, ADORA2A, ADORA2B, ADRA2A, ADRA2B, ADRB2, ADSL, ADSS2, AFAP1L2, AGAP3, AGER, AGO2, AGRP, AGT, AGTR1, AGTR2, AHCYL1, AHI1, AICDA, AIM2, AKAP10, AKAP12, AKAP13, AKAP3, AKAP7, AKAP8, AKR1B1, AKR1C3, AKT1, AKT2, ALDH1B1, ALDH3A2, ALDH6A1, ALDOC, ALG8, ALOX5AP, ALPL, ALYREF, AMACR, AMER1, AMH, ANAPC2, ANAPC4, ANG, ANGPT1, ANK2, ANKRD17, ANKRD27, ANKRD28, ANKRD53, ANTXR1, ANXA1, ANXA13, ANXA2, AP2A1, AP2M1, AP3S1, APCDD1, APCS, APH1A, APLF, APLNR, APOA1, APOA2, APOA4, APOA5, APOB, APOBEC1, APOBEC3D, APOBEC3F, APOBEC3G, APOC1, APOC4, APOD, APOE, APP, APPL1, AQP11, AQP3, AR, ARAP1, ARC, ARF1, ARFGEF1, ARG1, ARHGAP35, ARHGAP6, ARHGEF10L, ARL2, ARL2BP, ARL3, ARL6IP1, ARL6IP5, ARPC1A, ARPC1B, ARPC2, ARRB1, ARRB2, ARX, ASAH1, ASAH2, ASF1B, ASIP, ASPG, ASPH, ASRGL1, ASS1, ATAD5, ATF4, ATF6, ATL1, ATM, ATP11B, ATP13A2, ATP1A1, ATP1A2, ATP1B1, ATP1B3, ATP2A1, ATP2B4, ATP4A, ATP5F1A, ATP5F1E, ATP5MG, ATP5PB, ATP6AP1, ATP6V0A1, ATP6V0A2, ATP6V0B, ATP6V0D1, ATP6V1C1, ATP6V1F, ATP8A1, ATP8A2, ATRX, ATXN1, ATXN3L, AUNIP, AUTS2, AVIL, AVPR1A, AVPR2, AWAT1, AXIN2, B2M, B3GNT2, B3GNT3, B3GNT6, B4GALNT1, B4GALT5, BAD, BAG1, BAG5, BAIAP2, BAK1, BASP1, BAX, BBS2, BBS4, BCAN, BCDIN3D, BCKDK, BCL10, BCL11A, BCL2, BCLAF1, BCOR, BDNF, BECN1, BIN1, BIN3, BLM, BLOC1S1, BMP10, BMP2, BMP4, BMP7, BMPR1A, BMPR2, BNIP3, BOK, BOLL, BRCA1, BRK1, BTK, BTN2A2, BTN3A2, BTN3A3, BTNL9, BTRC, BUB1B, C3AR1, C5AR1, C6orf89, C9orf72, CA2, CAB39, CABP1, CACNA1B, CACNA1C, CACNA1D, CACNA1S, CACNA2D1, CACNB1, CACNB3, CACNG2, CACNG3, CACNG4, CACNG5, CALM3, CALR, CAMK2D, CAMK4, CAMKK2, CAMSAP2, CAP1, CAPN2, CAPN3, CAPRIN2, CARD10, CARD11, CARD16, CARD8, CARM1, CASP3, CASP8, CASQ2, CAST, CAV1, CAV3, CBFB, CBLN1, CBS, CCAR2, CCDC182, CCDC39, CCK, CCL1, CCL19, CCL21, CCL28, CCL3, CCL3L1, CCL5, CCN2, CCNA1, CCNB1, CCNH, CCNK, CCNO, CCNT1, CCNY, CCP110, CCR1, CCR2, CCR5, CCR6, CCR7, CCR9, CCS, CCSAP, CCT2, CCT5, CCT6B, CCT7, CCT8, CD109, CD14, CD160, CD177, CD200R1, CD207, CD22, CD244, CD2AP, CD300A, CD34, CD36, CD40, CD83, CD86, CD8B, CDC37, CDC42EP1, CDC42EP5, CDC6, CDH13, CDH15, CDH17, CDK2, CDK4, CDK5, CDK5R1, CDK5RAP2, CDK8, CDKN1B, CDKN1C, CDKN2A, CDKN2C, CDKN2D, CDON, CDSN, CDX2, CEBPA, CEBPB, CEBPE, CEL, CELSR2, CENPC, CENPF, CENPH, CENPI, CENPN, CENPV, CENPX, CEP43, CEP97, CERS1, CFAP73, CFC1, CFTR, CHADL, CHD7, CHEK2, CHI3L1, CHML, CHMP1A, CHMP4A, CHMP4B, CHMP7, CHP1, CHRNA10, CHRNA2, CHRNB2, CHRNB3, CHST13, CHUK, CIB1, CIRBP, CITED2, CKLF, CLASP1, CLASP2, CLCN2, CLCN3, CLDN16, CLDN3, CLDN5, CLEC10A, CLEC4E, CLN3, CLN5, CLOCK, CLRN1, CLSTN1, CLTC, CLU, CMKLR1, CMPK1, CMPK2, CNIH3, CNOT1, CNOT6, CNOT6L, CNOT7, CNP, CNPY3, CNR1, CNTD1, CNTF, CNTNAP1, COBL, COCH, COL17A1, COL1A1, COL1A2, COL27A1, COL2A1, COL3A1, COL8A1, COLQ, COMMD6, COPS7A, COQ8A, CORO1A, CORO1B, COX6A1, COX7A1, COX7B, COX8A, CPA3, CPAP, CPB2, CPEB3, CPN2, CPNE8, CPNE9, CPS1, CPSF6, CPT1C, CPTP, CR2, CREB1, CREB3, CREBBP, CREBRF, CREM, CRH, CRHBP, CRHR1, CRHR2, CRIP1, CRIPTO, CRK, CRKL, CRMP1, CRTC3, CRX, CRY1, CRY2, CRYZL2P-SEC16B, CSE1L, CSF1, CSF1R, CSF3, CSNK1D, CSNK1E, CSNK2A1, CSNK2A2, CSNK2B, CSPP1, CST11, CST8, CSTF2, CSTF2T, CTBP1, CTBP2, CTDP1, CTDSPL2, CTLA4, CTNNA1, CTNNA2, CTNNB1, CTNNBIP1, CTR9, CTSV, CUBN, CX3CR1, CXADR, CXCL10, CXCL12, CXCL13, CXCL8, CXCL9, CXCR2, CXCR3, CXCR6, CYB5R3, CYBB, CYFIP1, CYGB, CYLD, CYP11B1, CYP19A1, CYP1B1, CYP26A1, CYP26B1, CYP2A13, CYP2D6, CYP2D7, CYP2F1, CYP4F2, CYP51A1, CYP7A1, CYTH1, DAB2, DAB2IP, DAG1, DAGLB, DALRD3, DAO, DAPK1, DBH, DBI, DCANP1, DCC, DCDC1, DCLK2, DCN, DCP1A, DCTN3, DCXR, DDAH2, DDR1, DDT, DDX1, DDX11, DDX17, DDX19B, DDX3X, DDX5, DDX60, DEAF1, DEFA3, DEFB106B, DEFB4A, DERA, DERL2, DGAT2, DGKI, DGKK, DGKQ, DHCR7, DHODH, DHRS2, DHX36, DHX9, DIAPH1, DIS3, DKC1, DKK1, DKK3, DLAT, DLC1, DLG1, DLG3, DLG4, DLGAP5, DLL1, DLL4, DLX1, DLX2, DMAC2L, DMD, DMRT1, DMRTA1, DMTN, DNA2, DNAJC11, DNAJC17, DNALI1, DNASE1L3, DNM1, DNM2, DNMT1, DNMT3A, DNMT3B, DNTT, DOCK3, DPAGT1, DPH6, DPP4, DPYSL2, DPYSL3, DR1, DRC4, DRD1, DRD2, DRD3, DRD4, DRD5, DSC2, DSG1, DSG2, DSPP, DUSP15, DUSP19, DUSP22, DVL1, DYNLL2, E2F1, E2F3, EBF2, EBI3, EBP, ECI2, ECT2, EDEM1, EDN1, EDN2, EDNRB, EEF1B2, EEF2, EEF2K, EFNA1, EGF, EGFR, EGLN1, EGLN3, EGR1, EHD2, EHD3, EHMT2, EIF2AK2, EIF2AK3, EIF2S1, EIF3G, EIF3M, EIF4G2, EIF5A, EIF6, ELANE, ELF5, ELK1, ELL3, ELOVL3, ELP4, EMILIN1, EMP2, EMX1, EN2, ENDOG, ENPEP, ENPP1, ENSA, ENY2, EP300, EPB41L2, EPB41L5, EPHA1, EPHA2, EPHA4, EPHA5, EPHB1, EPHB2, EPO, EPS15, EPX, ERAL1, ERBB2, ERBB4, ERC2, ERCC1, ERCC2, ERCC6, ERG28, ERO1A, ERP29, ERRFI1, ESPL1, ESR1, ESRP1, ESRP2, ETF1, ETFDH, ETS1, EVI2B, EXOC5, EXOC6B, EXOSC10, EXOSC3, EXOSC6, EXOSC9, EXT2, EYA1, EYA3, EZH2, F2, F2R, F2RL1, F2RL2, F2RL3, F3, F7, FABP3, FABP4, FADD, FAIM2, FAM107A, FAM13A, FAM162A, FAM9A, FANCB, FANCD2, FANCL, FARP1, FASTKD2, FBN2, FBXL12, FBXL2, FBXO5, FBXO7, FBXW7, FCER1G, FCGR2B, FCN1, FCN2, FCN3, FDX2, FDXACB1, FEM1A, FEN1, FERRY3, FES, FGA, FGF1, FGF10, FGF13, FGF18, FGF2, FGF20, FGF21, FGF3, FGF7, FGF8, FGF9, FGFR1, FGFR2, FGFR3, FGR, FIS1, FKBP1B, FKRP, FLCN, FLNA, FLOT1, FLRT3, FLVCR2, FMN1, FMR1, FN1, FNTB, FOLR3, FOXA1, FOXA2, FOXB1, FOXC1, FOXC2, FOXF1, FOXF2, FOXG1, FOXJ1, FOXL1, FOXL2, FOXM1, FOXN2, FOXN4, FOXO1, FOXO3, FOXP1, FOXP3, FRS2, FRS3, FSHR, FSTL3, FTO, FUS, FXYD2, FXYD6, FYN, FZD2, FZD5, G3BP1, G6PD, GABARAP, GABRA1, GABRE, GABRR3, GALNS, GALNT13, GALR2, GAS6, GATA1, GATA2, GATA3, GATA4, GATA5, GATA6, GATC, GBA1, GBP6, GCC2, GCDH, GCG, GCKR, GCLC, GCLM, GCNT2, GDF15, GDF2, GDNF, GDPD1, GEN1, GET4, GFI1, GGA1, GGA3, GGT7, GGTLC2, GH1, GH2, GHRHR, GHSR, GJA4, GJA5, GJB2, GJB6, GJD3, GLDC, GLI1, GLI2, GLI3, GLMN, GLRA1, GLRX, GLUD1, GLUL, GMFG, GML, GMPR2, GNA11, GNAI2, GNAT3, GNB3, GNB5, GNL1, GNMT, GOLGA2, GOLGA7, GOLPH3, GORAB, GP1BA, GPATCH3, GPC1, GPC3, GPC4, GPER1, GPI, GPIHBP1, GPM6B, GPR157, GPR161, GPR62, GPR87, GPX1, GRB2, GRHL2, GRIA2, GRIN1, GRIN3A, GRINA, GRK2, GRK7, GRM1, GRM6, GRN, GRXCR1, GSAP, GSC, GSG1L, GSK3A, GSK3B, GSN, GSR, GSTM2, GSTP1, GSX2, GTF2B, GTF2E1, GTF2H2, GTF2H4, GTF2H5, GTF3C5, GUCA1B, GUCY1A1, GUCY2F, GYS2, H1-7, H3C1, H4C1, H4C2, HACD2, HAS2, HAX1, HBE1, HBZ, HCAR2, HCFC1, HCLS1, HCN1, HDAC1, HDAC2, HDAC4, HDDC2, HDGFL3, HEMK2, HES1, HEY1, HEY2, HFE, HHLA2, HIF1A, HINT1, HIPK1, HIPK2, HK2, HLA-C, HLA-DRB5, HLA-F, HLA-G, HMG20A, HMGA2, HMGB1, HMGB2, HMGB4, HMGCR, HMGCS1, HMOX1, HMX2, HNF1B, HNRNPA0, HNRNPA1L2, HNRNPA2B1, HNRNPA3, HNRNPC, HNRNPD, HNRNPR, HNRNPU, HOOK1, HOOK2, HOXA11, HOXA2, HOXB1, HOXB8, HPCA, HPGD, HPRT1, HPS5, HRAS, HRH1, HRH2, HRK, HS6ST2, HS6ST3, HSD17B8, HSD3B2, HSF1, HSF5, HSFY2, HSP90AA1, HSP90AB1, HSPA1A, HSPA1B, HSPA1L, HSPA2, HSPA5, HSPD1, HSPE1, HTN3, HTR1A, HTR2A, HTR2B, HTR6, HTT, HYAL1, HYAL2, ICAM1, ICOSLG, ID2, ID4, IDE, IDH2, IFITM2, IFNA1, IFNA17, IFNG, IFNL1, IFT22, IFT25, IFT27, IGF1, IGF2, IGFBP4, IGSF11, IGSF22, IHH, IHO1, IKBKB, IKZF1, IKZF3, IL10, IL12B, IL13RA2, IL16, IL17D, IL17F, IL17RA, IL18, IL18BP, IL1B, IL1RAPL1, IL2, IL20, IL23A, IL23R, IL27, IL2RB, IL36RN, IL37, IL4, IL6, IL6ST, IL7, IL7R, ILK, IMMP1L, IMMT, IMPA1, ING2, INHBA, INHBC, INPP5A, INPP5F, INPPL1, INS, INSR, INTS12, IQCE, IQGAP2, IRAK3, IREB2, IRF4, IRS1, IRS2, ITCH, ITGA1, ITGA2, ITGA4, ITGAD, ITGAM, ITGB1, ITGB1BP1, ITGB2, ITGB3, ITGB4, ITGB5, ITGB7, ITK, ITPR3, IZUMO1, JAG1, JAG2, JAK2, JAML, JMJD6, JPH2, JUNB, JUP, KANK4, KARS1, KAT2A, KAT5, KAT7, KATNB1, KCNA1, KCNAB1, KCND3, KCNE4, KCNE5, KCNJ11, KCNJ2, KCNJ8, KCNRG, KCNU1, KDELR2, KDM1A, KDM2B, KDM5A, KDM5B, KDM6B, KDM7A, KDR, KHDC4, KHDRBS1, KIF16B, KIF18A, KIF19, KIF22, KIF26A, KIF2C, KIF4A, KIF5C, KIFC3, KIT, KLF15, KLF2, KLF4, KLF6, KLHL41, KLK5, KLK7, KLRK1, KMO, KMT2B, KREMEN1, KRT40, LAMA2, LAMP1, LBH, LBP, LCE2A, LCMT1, LCN12, LCP1, LDHD, LDLRAP1, LEFTY1, LEP, LEPR, LEPROTL1, LFNG, LGALS9, LGI4, LHCGR, LHFPL4, LHPP, LHX1, LIAS, LIG4, LILRA2, LILRB1, LILRB2, LILRB4, LIMA1, LIN7C, LINGO2, LIPC, LMAN1, LMAN2, LMCD1, LMNA, LMOD1, LMOD2, LMOD3, LMTK2, LOXL3, LPAR4, LPL, LRFN4, LRG1, LRIG2, LRMDA, LRP1, LRP11, LRP2, LRP4, LRP5, LRP6, LRPPRC, LRRC26, LRRC4B, LRRC55, LRRC8A, LRRK2, LRRTM1, LSM11, LSP1, LTF, LTK, LYN, LYPD1, LYPLA1, LYST, LYZL4, LYZL6, M6PR, MACC1, MACROH2A1, MAD2L2, MAEA, MAFB, MAGOHB, MAJIN, MALT1, MAN1B1, MAP1A, MAP1LC3A, MAP2, MAP2K1, MAP2K5, MAP2K6, MAP2K7, MAP3K7, MAP4K5, MAPK1, MAPK14, MAPK15, MAPK3, MAPK6, MAPK8IP2, MARF1, MARK2, MATN1, MATN4, MCM9, MCOLN1, MDM2, MECP2, MED1, MEF2C, MEGF8, MEI4, MEPCE, MERTK, MESD, MESP1, MET, METTL3, MGAT2, MIA3, MICALL2, MICU1, MID2, MIEF1, MIEF2, MIF, MINDY3, MIOS, MIS18A, MLH1, MLKL, MLLT6, MLST8, MLXIPL, MLYCD, MME, MMP12, MMP14, MMP15, MMP3, MMP7, MMP8, MMS19, MNS1, MNX1, MOB3B, MORC2, MOS, MOSPD2, MOV10L1, MPC2, MPP1, MPZL2, MRAP, MRAP2, MRE11, MRPL18, MRPL28, MRPL4, MRPS11, MRTO4, MS4A2, MSH4, MSH5, MSH6, MSTN, MSX1, MSX2, MT-CO1, MT-CO2, MT1B, MT1H, MT3, MTA1, MTCH1, MTERF4, MTF2, MTHFD1, MTHFD1L, MTMR9, MTOR, MTR, MUC20, MUC21, MUCL1, MUL1, MUSTN1, MYB, MYBL2, MYBPC1, MYBPC2, MYC, MYCL, MYF6, MYH3, MYH6, MYL3, MYLIP, MYLK2, MYO10, MYO18A, MYOC, MYOM3, MYRF, MYRIP, MYSM1, MZT1, NAA11, NAMPT, NANOG, NAP1L2, NAPG, NAV3, NBL1, NBN, NCBP3, NCK1, NCKAP1L, NCOA4, NCSTN, NDC80, NDE1, NDEL1, NDST1, NDUFA3, NDUFB3, NDUFS4, NEBL, NECAB2, NECTIN2, NEDD4L, NEFL, NEIL2, NEK10, NEK11, NEK2, NEK6, NEK7, NES, NEUROD1, NEUROD2, NF1, NFATC3, NFE2L1, NFE2L2, NFKBID, NFKBIZ, NGEF, NHERF1, NID1, NINL, NKAP, NKX2-1, NKX2-5, NKX2-8, NKX3-1, NKX3-2, NKX6-1, NLGN2, NLGN3, NLGN4X, NLRC3, NLRP12, NLRP3, NME2, NME7, NMNAT1, NMUR1, NNT, NODAL, NOG, NOP10, NOS1, NOS3, NOTCH1, NOX1, NOX4, NPHS1, NPLOC4, NPM3, NPPB, NPRL2, NPTN, NPY2R, NPY5R, NR1H4, NR4A2, NR4A3, NRG1, NRP1, NSMCE2, NT5C3A, NT5C3B, NTF3, NTM, NTRK3, NTSR1, NUCKS1, NUDT1, NUDT11, NUDT19, NUMA1, NUMB, NUP133, NUP160, NUP188, NUP205, NUP214, NUP35, NUP42, NUP54, NUP62, OAZ1, OBSL1, OC90, OCA2, OCSTAMP, OLFM4, OLIG2, OPA1, OPRK1, OR10AD1, OR10P1, OR13F1, OR51S1, OR5T1, ORC6, ORM2, OS9, OSBP, OSBPL1A, OSR1, OTUB1, OXSR1, OXT, P2RX2, P2RX3, P2RX7, P2RY6, P3H3, P4HTM, PABPN1, PACRG, PACSIN2, PADI2, PADI4, PAEP, PAFAH1B1, PAK1, PAK2, PALM, PANX3, PAOX, PARD3, PARK7, PARP1, PARP8, PAWR, PAX2, PAX4, PAX6, PAX8, PAXBP1, PC, PCDH12, PCGF1, PCK2, PCM1, PCMTD1, PCSK1N, PCSK6, PCYT1A, PDCD1, PDCD10, PDE1B, PDE2A, PDE3A, PDE5A, PDE6C, PDE9A, PDGFA, PDGFB, PDGFRA, PDGFRB, PDHA2, PDK4, PDP1, PDPK1, PDPN, PDSS1, PEBP1, PEX14, PEX2, PEX5, PEX7, PFKP, PFN2, PFN3, PGLYRP4, PGM2, PGRMC2, PHACTR1, PHB2, PHETA1, PHF23, PHGDH, PHKG2, PHLDB2, PHLPP1, PHOX2B, PHPT1, PIBF1, PICALM, PIDD1, PIGM, PIGW, PIK3C2B, PIK3CG, PIK3R1, PIK3R6, PIM1, PIN1, PIP, PITPNC1, PITX2, PIWIL1, PIWIL2, PKIG, PKP3, PLA2G10, PLA2G15, PLA2G3, PLA2G4A, PLA2G4C, PLA2G4F, PLA2G7, PLA2R1, PLAC1, PLAG1, PLAGL2, PLCB1, PLCB2, PLCG1, PLCL1, PLD1, PLD2, PLEKHA7, PLK1, PLK3, PLPP3, PLTP, PLXNA3, PLXNA4, PMAIP1, PNKP, PNLIPRP2, PNP, PNPLA8, POC1A, POGZ, POLD2, POLD3, POLE2, POLG2, POLL, POLR1E, POLR2A, POLR2D, POLR2E, POLR2H, POMC, POPDC1, POR, POT1, POTEE, POU1F1, POU2F3, POU4F2, PP2D1, PPARG, PPEF1, PPID, PPIE, PPIH, PPIL1, PPM1F, PPP1CB, PPP1R10, PPP1R1B, PPP1R2B, PPP1R3G, PPP2R1B, PPP2R3C, PPP2R5A, PPP2R5D, PPP3CB, PPP3R1, PRAF2, PRAG1, PRDM12, PRDX2, PRDX4, PRICKLE1, PRIM2, PRKAA1, PRKAA2, PRKACA, PRKACG, PRKAG2, PRKAR1A, PRKCA, PRKCI, PRKCZ, PRKD2, PRKD3, PRKN, PRKX, PRMT6, PRNP, PROX1, PRPF19, PRRX1, PRSS21, PSAT1, PSEN1, PSMA4, PSMA6, PSMA8, PSMB11, PSMB2, PSME3, PSME4, PSPH, PTCH1, PTEN, PTGDS, PTGIR, PTGIS, PTGS2, PTK2B, PTN, PTPMT1, PTPN1, PTPN11, PTPN14, PTPN2, PTPN6, PTPRC, PTPRJ, PTTG2, PUM1, PUM2, PUSL1, PYCARD, PYCR1, RAB10, RAB12, RAB15, RAB17, RAB1A, RAB21, RAB29, RAB31, RAB3C, RAB3GAP1, RAB7A, RAC1, RAC2, RACK1, RADX, RAG1, RALA, RALY, RAMP1, RAMP2, RANGRF, RAP1A, RAP2C, RAPGEF1, RAPGEF2, RAPGEF4, RARA, RARG, RASGRF1, RASGRP1, RASGRP4, RBBP4, RBM14, RBM15B, RBM24, RBM3, RBMY1F, RBP1, RBPJ, RC3H1, RC3H2, RCC1, RCHY1, RCVRN, RDH12, RDX, REG3G, RELA, RELL1, RELN, RESF1, RET, REV3L, RFC2, RFC5, RFFL, RFX3, RGS19, RGS4, RGS8, RHBDD3, RHOA, RHOBTB2, RHOBTB3, RHOC, RHOD, RHOQ, RHOXF1, RILPL1, RIMS2, RIMS4, RING1, RIOK2, RIPK2, RMI2, RNASEH2A, RNF128, RNF185, RNF19B, RNF20, RNF207, RNF217, RNF26, RNF40, RNF8, ROBO1, ROBO2, ROCK1, ROPN1B, RP1, RPA2, RPL10, RPL26L1, RPL3, RPL36, RPL38, RPP40, RPS19, RPS6KA6, RPS6KB1, RRAD, RRAGA, RRM2, RRS1, RTEL1, RTF1, RUVBL2, RWDD3, RXRA, S100A10, S100A14, S100A7, S100A9, SALL1, SALL3, SAMD5, SAMM50, SAP18, SAPCD2, SASH1, SASH3, SASS6, SATL1, SAV1, SCAP, SCARA5, SCFD1, SCGB1A1, SCN11A, SCN2B, SCN4B, SCN7A, SCT, SCYL2, SDC4, SDHA, SEC13, SEC23A, SEC24B, SELENOK, SEMA3C, SEMA3F, SEMA4B, SEMA4D, SEMA4F, SEMA4G, SEMA6B, SEMA6C, SENP6, SERPINA12, SERPINF2, SERPING1, SESN1, SESN2, SESN3, SETD1B, SETD2, SF3B4, SFRP1, SFRP2, SFSWAP, SFXN1, SGTA, SGTB, SH2B1, SH3BP5, SH3GL2, SH3RF2, SH3RF3, SHANK3, SHH, SHISA6, SHLD1, SHLD2, SHLD3, SHTN1, SIK1, SIN3A, SIRPA, SIRT1, SIRT2, SIRT3, SIX4, SIX5, SKI, SLAMF6, SLAMF8, SLC12A7, SLC13A5, SLC17A2, SLC17A5, SLC17A7, SLC1A2, SLC1A4, SLC1A6, SLC22A2, SLC25A32, SLC26A2, SLC26A8, SLC27A4, SLC30A8, SLC37A2, SLC37A4, SLC38A11, SLC38A9, SLC39A12, SLC39A13, SLC4A1, SLC5A8, SLC6A2, SLC7A11, SLC8A1, SLC9A1, SLC9A6, SLC9C2, SLIT1, SLIT2, SLITRK1, SLITRK2, SLITRK6, SLN, SLU7, SLURP1, SMAD1, SMAD3, SMAD4, SMAD6, SMAD7, SMC2, SMO, SMOC2, SMPD3, SMURF1, SNAI1, SNAI2, SND1, SNF8, SNRPG, SNTA1, SNX16, SNX17, SNX5, SNX8, SOCS1, SOCS5, SOD1, SORBS3, SORL1, SOS1, SOSTDC1, SOX10, SOX11, SOX17, SOX4, SOX8, SOX9, SPART, SPATA2, SPCS1, SPESP1, SPIC, SPIDR, SPINK1, SPINK5, SPN, SPPL3, SPRED2, SPRY1, SPRY2, SPTBN4, SPTBN5, SPTY2D1, SPX, SRC, SREBF2, SRF, SRGAP2C, SRI, SRPK2, SRRM1, SRRT, SRSF4, SSC5D, SSH1, SSX2IP, ST3GAL6, STAG1, STAM2, STAP1, STAR, STARD10, STARD3, STARD4, STAT1, STAT5B, STAT6, STBD1, STEAP2, STIL, STING1, STK25, STK26, STK36, STK38, STK39, STMN1, STOML2, STOX1, STUB1, STX12, STX19, STX1A, STX2, STX7, STXBP1, STXBP3, STXBP4, STYX, SUCLA2, SUDS3, SULF1, SULT1B1, SUN1, SUN2, SUN3, SUPT4H1, SYBU, SYNE2, SYT1, SYT2, SYT4, SYT6, SYT9, SYVN1, SZT2, TAB1, TACR2, TACSTD2, TADA3, TAF1B, TAF1C, TAF8, TAL1, TAMALIN, TAOK1, TARBP2, TARDBP, TAS2R4, TBC1D20, TBC1D3G, TBP, TBR1, TBX2, TBX20, TBX21, TBX3, TCF15, TCF7L1, TCIRG1, TCN1, TCTN1, TDRD7, TEK, TEKT2, TENM1, TENM2, TENM4, TENT4B, TERB1, TERB2, TERF1, TERF2, TERF2IP, TFF1, TGFB1, TGFB2, TGFBR1, TGFBR2, TGFBR3, THBD, THBS1, TIAM1, TICRR, TIFAB, TIGAR, TIPARP, TIRAP, TK2, TLE5, TLR2, TLR4, TLR6, TLR8, TLR9, TMBIM6, TMC1, TMCC1, TMED10, TMED2, TMEM102, TMEM135, TMEM150A, TMEM33, TMEM97, TMOD3, TMSB15A, TNC, TNF, TNFAIP1, TNFAIP3, TNFRSF13C, TNFSF14, TNFSF4, TNIP3, TNK2, TNKS, TNMD, TNNC2, TNNT1, TNRC6A, TOB1, TOB2, TOM1L2, TOMM20, TOMM20L, TOMM34, TOP1MT, TOPBP1, TOPORS, TOR1A, TOR1B, TP53, TPCN2, TPGS1, TPH2, TPR, TRAF3IP2, TRAFD1, TRAPPC2B, TRAPPC8, TRARG1, TREM2, TRERF1, TREX1, TRH, TRIB1, TRIM13, TRIM22, TRIM28, TRIM32, TRIM44, TRIM5, TRIM63, TRIM65, TRIM72, TRIM9, TRIOBP, TRMT2A, TRMT9B, TRPA1, TRPC4AP, TRPM4, TRPM8, TRPV4, TSEN15, TSG101, TSLP, TSPAN1, TSPYL2, TSPYL4, TSR3, TTBK1, TTBK2, TTC21A, TTC8, TTL, TTLL5, TTR, TUBB3, TUBB4A, TUBB4B, TWF2, TWIST1, TXK, TXNRD2, TYMP, TYROBP, TYW3, U2AF2, UBAC2, UBB, UBE2J1, UBE2J2, UBE2N, UBE4B, UBQLN1, UBR2, UBTF, UBXN2A, UBXN6, UCN, UCN3, UCP2, UFL1, UGDH, ULK1, ULK3, UPK3A, UPP1, UQCRB, UQCRHL, URB1, UROC1, USB1, USH2A, USP16, USP18, USP20, USP25, USP50, USP51, UTP23, UTP3, UTS2, VAMP8, VAT1, VAV3, VCAN, VCP, VDR, VEGFA, VEGFD, VLDLR, VPS11, VPS13A, VPS13D, VPS35, VPS35L, VPS39, VPS4B, VSIG4, VSNL1, VSTM2A, VTI1B, WAS, WASF3, WASL, WDPCP, WDR3, WDR33, WDR36, WDR48, WDR5, WDR62, WDR76, WIPI2, WNK1, WNT11, WNT3A, WNT4, WNT5A, WNT7A, WNT9A, WRNIP1, WWP2, WWTR1, XBP1, XIAP, XRCC5, YAF2, YAP1, YOD1, YTHDF2, YWHAE, YWHAZ, YY1, ZBTB1, ZBTB16, ZBTB20, ZC3H12A, ZDHHC1, ZDHHC11B, ZDHHC21, ZEB1, ZEB2, ZFAND1, ZFHX3, ZFP36, ZFP36L2, ZFPM2, ZFX, ZMPSTE24, ZMYND11, ZMYND8, ZNF207, ZNF268, ZNF277, ZNF502, ZNF675, ZNF830, ZP3, ZP4, ZSCAN4
Column: bt-30-1-98-supple2.xlsx-GO_BP-POLR2J

Paper: PMC8724844 (part 14 of 138)
